Source: Rummagene, which extracts columns of genes from supplementary tables. Genes are given as human symbols even where the study used another organism, and not in the table's order.

Genes (15): MMP9 MMP7 MMP26 MMP24 MMP16 MMP13 MMP2 MMP10 MMP8 MMP3 MMP20 MMP15 MMP12 MMP17 MMP14
Column: cmar-14-3359.nxml--Gelatinases

Paper: PMC9719685
